Paper: PMC9351462
Source: Rummagene, which extracts columns of genes from supplementary tables. Genes are given as human symbols even where the study used another organism, and not in the table's order.

Column: pnas.2201096119.sd02.xlsx-Ciliary_genes-Unnamed_3
Genes (351): ABCF2, ACAN, ACIN1, ACTG1, ADAMTS20, ADK, AHI1, AK1, AK5, AK7, ALDH7A1, ALDOA, ANK1, ANK2, ANK3, ANKK1, ANKRD28, ANKRD44, APAF1, ARF1, ARHGEF12, ARL3, ARMC2, ARVCF, ATP11B, ATP2B2, ATP2B3, BBOF1, BBS1, BBS2, BBS4, BBS5, BBS7, BBS9, BZW1, C6orf62, CA7, CACNA1E, CALM2, CALML3, CALML5, CAMK1, CAPN15, CAPN5, CAPS, CARMIL2, CC2D2A, CCDC146, CCDC180, CCDC39, CCDC40, CCDC63, CCDC88A, CCT2, CCT8, CDC20, CDHR2, CDKL5, CEP104, CEP131, CEP164, CEP19, CEP290, CETN3, CFAP100, CFAP119, CFAP126, CFAP141, CFAP157, CFAP161, CFAP184, CFAP20, CFAP206, CFAP210, CFAP221, CFAP251, CFAP263, CFAP298, CFAP299, CFAP300, CFAP36, CFAP410, CFAP43, CFAP44, CFAP45, CFAP46, CFAP47, CFAP52, CFAP53, CFAP54, CFAP57, CFAP58, CFAP61, CFAP65, CFAP69, CFAP70, CFAP73, CFAP74, CFAP77, CFAP91, CFAP96, CFAP97, CFAP99, CHFR, CIMAP1B, COP1, CROCC, CRX, CTCF, CYB5D1, DAGLB, DAW1, DDI2, DDX17, DGKH, DLEC1, DMRTB1, DNAAF1, DNAAF11, DNAAF2, DNAAF4, DNAAF5, DNAH10, DNAH12, DNAH14, DNAH2, DNAH3, DNAH7, DNAI1, DNAI2, DNAI3, DNAI4, DNAI7, DNAJB13, DNAL1, DNAL4, DNALI1, DRC10, DRC11, DRC2, DRC3, DRC4, DRC5, DRC7, DRC8, DRC9, DST, DYNC2H1, DYNC2I1, DYNC2I2, DYNC2LI1, DYNLL2, DYNLT2, DYNLT2B, EDF1, EEF2, EFCAB5, EFHB, EFHC1, EML5, ENKUR, ESYT2, EWSR1, FAM194C, FAM228A, FBXL13, FKBP1A, FLG2, FUOM, FZR1, GIGYF2, GLRX2, GOLGA6L1, GOLGA8A, GOLGA8B, GSK3B, GSTP1, GUK1, HMGB4, HRNR, HYDIN, IFT122, IFT140, IFT172, IFT20, IFT22, IFT27, IFT38, IFT43, IFT46, IFT52, IFT54, IFT56, IFT57, IFT70A, IFT74, IFT80, IFT81, IFT88, IQCH, IQUB, ITIH3, ITIH5, ITPR2, KANK3, KIF3A, KIF3B, KIF9, KIFAP3, KLC1, KLC2, KLC3, KPNA3, KPNA7, LDB3, LILRA5, LRGUK, LRRC56, LRRC7, LRRC72, LRRC74A, LRRC9, LRTOMT, MAK, MALT1, MAP1B, MAP3K20, MAPK15, MDH1, MDH2, MMAB, MNS1, MORN1, MORN2, MORN3, MUC21, MYCBP, MYCBPAP, MYH14, MYH7B, NACA, NFAM1, NIPBL, NLRC3, NME1, NME5, NME7, NME9, NPHP3, NT5E, NUMA1, ODAD1, OFD1, OLA1, PACRG, PDE8B, PGK1, PIERCE1, PKD2, PKHD1L1, PKM, PPEF1, PPIA, PPIL6, PPIP5K2, PPM1L, PPP1CC, PPP1R11, PPP4R4, PRDX4, PRKACB, PRKG2, PTRH2, PVALEF, RAB1A, RAB2B, RARS1, RASSF7, RAVER2, RBMY1E, REEP5, RNF39, ROPN1L, RPAIN, RPAP3, RPGRIP1, RSPH1, RSPH10B, RSPH14, RSPH3, RSPH4A, RSPH6A, RSPH9, RUVBL1, SAXO1, SAXO2, SERPINI2, SH3YL1, SIPA1L2, SPAG16, SPAG6, SPATA17, SPATA4, SPEF2, SSNA1, STAB1, STOML2, STPG1, STPG2, STX19, SYT3, TEKT5, TMEM67, TNNC1, TNNC2, TPPP2, TPPP3, TRPV6, TSGA10, TSNAXIP1, TTC21B, TTC28, TTC8, TTLL9, TTPAL, TUBA1C, TUBB4B, TXN, UBA1, UBA52, UBB, UBC, UBL3, VCP, VWA5A, WBP11, WDR19, WDR35, WDR38, WDR49, WDR5, WDR5B, WDR90, WDR93, WRNIP1, YWHAE, ZC3H12D, ZMYND12, ZNF512B, ZNF609, ZNF865
